Gene lists read by software from the paper's tables and supplementary files (Rummagene). Names were converted to human gene symbols, whatever the organism studied; row order is not kept.

Genes (317): ABHD12B, ABHD6, ACOT4, ADAMTS1, ADAMTS5, ADAMTSL2, ADAP1, ADGRG1, ADGRG6, AIF1L, AKR1B1, ALDH2, ALDH3A1, ALPK2, ANO1, ANXA1, APCDD1, APEX2, APOBEC3B, APOE, ARAP3, ARG2, ARHGAP23, ARHGAP4, ASCL2, ASPSCR1, ASS1, AXIN2, BAMBI, BASP1, BCAT1, BMP7, BNIP3, BST2, CADM1, CAMK2N1, CAP2, CARD9, CAV1, CCDC106, CCDC3, CCN2, CCND2, CD70, CDC42EP5, CDH1, CDH13, CDH2, CDH3, CDX2, CEMIP, CENPV, CFLAR, CHST13, CITED2, CITED4, CKMT2, CLDN1, CLDN3, CLDN7, CMBL, CMTM3, CNN3, COBL, COL16A1, COL4A1, COL4A5, CPNE8, CPQ, CRABP2, CRACR2B, CRIP1, CSF2, CST1, CST6, CST7, CTDSPL, CXCL8, CXXC5, CYP26B1, CYTH1, DECR1, DENND2A, DHRS2, DKK3, DNAJA4, DPYSL3, ECHDC2, EDAR, EFNB1, EPAS1, EPCAM, EPDR1, EPHA4, EPHB6, ETFB, ETS2, F12, FAM107B, FGD5, FGF19, FGF3, FLNC, FOXQ1, FSTL1, FYN, GABRG2, GAL, GALNT14, GALNT18, GBP2, GFOD1, GINS2, GJA1, GJA3, GLS, GNG11, GNG4, GRAMD2B, GSDME, GSTT1, H2AC19, H2BC21, HAS3, HERC5, HEY2, HLTF, HMOX1, HNF1B, HOXA9, HSPA1B, HTATIP2, ICAM2, ID2, IER5, IFITM1, IGFBP2, IGFBP3, IGFBP7, IL23A, IL6, ILDR1, IMPA1, IMPA2, INHBB, INHBE, INSIG1, IQGAP2, IRAK2, ITGA10, ITPKA, KCNJ16, KIF1A, KLF6, KLK6, KRABD3, KRT19, KRT23, KRT5, KRT74, KRT8, KRT81, LAMP3, LCN2, LDLR, LDOC1, LEF1, LGALS3, LHX6, LMO2, LMTK3, LOXL4, LRP3, LRRC26, MAL2, MAMDC2, MAOA, MAP1LC3A, MAP7D2, MAPK13, MIA, MN1, MPDZ, MPZL2, MSLN, MSMP, MSX1, MXD4, MYLIP, MYO1D, MYO5C, NECTIN3, NELL2, NET1, NFE2, NFKBIZ, NKD1, NKD2, NNMT, NPAS1, NPTX2, NPW, NR4A2, NSMF, NTN4, NTSR1, NUAK2, NUP62CL, OAF, OLFM1, P3H2, PALD1, PARD3, PASD1, PAX8, PDE4D, PDGFC, PHLDA3, PIK3IP1, PLAU, PLEKHA4, PLOD2, PLOD3, PMP22, PNMA2, PNPLA7, PRF1, PRICKLE1, PRKD1, PROS1, PRPH, PRSS23, PXDN, QPRT, RAB32, RAB34, RAB38, RAC2, RASL11B, RBP1, RFTN1, RGS17, RGS20, RGS4, RTL8A, RTL8C, RUNX3, S100A3, S100A4, SAA1, SCML1, SCNN1A, SEMA3C, SERINC2, SERPINA1, SERPINE1, SERPINE2, SGCE, SGK1, SGSH, SH3BGRL, SHISA2, SHROOM3, SIK1, SKAP1, SLC1A5, SLC27A2, SLC2A1, SLC2A14, SLC2A3, SLC7A7, SLC7A8, SLFN11, SMAD4, SMARCA4, SNRPN, SOX4, SP5, SPART, SPNS2, SPRY2, SRGN, ST14, STRA6, SULF2, SVIL, SYDE1, SYK, TCEA3, TFPI, TFPI2, TGFBI, TIMP3, TINAGL1, TM4SF1, TM4SF5, TMED3, TMEM158, TMT1B, TNF, TNFRSF1B, TPM1, TRPV2, TUBA4A, TUBB2B, TUSC1, TUSC3, UBASH3B, VASN, VGF, VIPR1, VPS28, WDR72, WSCD1, YBX2, ZNF239, ZNF518B
Column: 12885_2021_8345_MOESM2_ESM.xlsx-TableS1-Unnamed_1
Caption: gene expression identified a total of 368 genes that were significantly differentially expressed in EJ**2**  Additional file 2: Table S1: Differently expressed genes with Padj < 1–10 and absolute LOG2 fold change of 2 in expression levels between EJ28P and EJ28

Genes (16): CCN2, CCND2, CNN3, COL4A1, FOXQ1, MSX1, NNMT, RBP1, S100A4, SHISA2, SLC2A3, SRGN, SYK, TMED3, TUBB2B, WSCD1
Column: 12885_2021_8345_MOESM3_ESM.docx-0-ILMN_GENE
Caption: Microarray analysis of the global gene expression identified a total of **3**  Additional file 3: Figure S4: Gene markers for the EJ28P versus EJ28 comparison; Table S2: Details of top 20 significant DEGs between EJ28P and EJ28; Table S3: Gene set of HALLMARK_KRAS_SIGNALING_UP enriched in EJ28P

Paper: PMC8161962
